Paper: PMC7471197
Source: Rummagene, which extracts columns of genes from supplementary tables. Genes are given as human symbols even where the study used another organism, and not in the table's order.

Column: 12253_2020_837_MOESM2_ESM.docx-0-Gene_symbol
Caption: the result of hierarchical clustering of 1049 genes that were differently expressed between the **2**  (DOCX 128 kb)
Genes (534): ADAM23, NUSAP1, CA12, E2F7, TRIM14, SACK1D, FLNB, CD151, TRIP13, RANBP1, TSPAN13, CTSS, BAG2, KIF4A, DEPDC1, GXYLT1, DDIAS, BRIP1, GNPNAT1, RFC5, CBR1, POLA2, SMCO4, ITGB5, SELENON, TRIP10, TCIRG1, POLE2, F2R, RBBP9, OTUD6B, CDC45, ERCC6L, TNFSF10, CDCA3, DGKA, SKA1, DLGAP5, CIP2A, ORC2, ANO10, DNMT1, KIF20A, PKMYT1, C1R, CHAF1A, FIRRM, MANEA, ABCC3, GTF3C6, GTSE1, QSER1, ZNF774, RAD54L, CPPED1, SRPK1, KIF14, KIF20B, FAM171B, MGMT, ENPP1, CENPE, IKBIP, ZNF639, RFTN1, NDNF, KATNAL1, CCP110, MCM7, FANCE, VOPP1, BARD1, UBE2T, CENPF, ZNF221, KIF18B, CBX5, MYO19, H1-1, MPRIP, DCBLD1, UHRF1, CAPN2, SPDYE8, ADSL, BMAL2, SKA3, FANCD2, APOL3, TPI1, IL13RA1, PTPN22, ZNF93, HNRNPA1, ENG, PLAGL1, OSGEP, SPC24, PXMP2, LIMA1, SH3PXD2A, NKIRAS2, ESCO2, TCF19, DTL, RFX5, WEE1, RAD18, ALG6, IDE, MILR1, ERLIN1, PRDX3, CCNE1, ACBD7, ADGRG6, PHF11, GINS4, NCAPG2, FNTB, IFT56, SLC37A1, UCP2, CPAP, TACC3, ASB8, ITGB3BP, PSME2, LYN, MASTL, HAUS1, LOXL2, SH3D19, SIPA1L3, TLCD3A, RRAS, CDH2, ADAM9, CHST6, ASPM, MELK, MBD3L5, IL2RB, RAB11FIP2, ANLN, PRPS2, LRRC8B, SLC25A37, ARHGAP11B, ZCCHC17, KIF4B, PODXL, SFXN2, MTF2, CDKN3, AUNIP, APOBEC3B, DEFB124, KIF2C, TP53, DDAH1, TMEM168, FAS, SRPX2, IHO1, AGPS, CKAP2, PGAM1, TPX2, CCNB2, IQGAP3, CEP55, MAMDC2, ZNF100, HSPB6, TINAGL1, AMOT, MYLK, VCAN, METAP1, TWSG1, KLHL27, PTX3, CARHSP1, RTKN2, CCNC, RNASEH2A, DCUN1D1, SYDE1, CSF1, SLC25A15, LPCAT4, PAICS, TAF9B, ADA, RPN2, MTMR2, NBEAL2, TOPBP1, CDC20, GMNN, TBC1D1, E2F8, DHTKD1, SPAG5, EEF1AKMT2, KIAA1217, KIF15, MLF2, RAD51, HPF1, KNTC1, CFL2, EMP2, PARPBP, TRIM59, CCNA2, HLA-C, CHAC2, DUS2, AGO1, SPC25, SGO1, NDC1, MAGOHB, UBAP2L, RHNO1, DTD2, CASP6, PDK1, GJA5, ZNF844, B3GALT2, NFE2L3, DEPDC1B, NDC80, JDP2, FGF7, OR4F21, XRCC2, BNIP3, RRM2, MNAT1, MKI67, IFT25, OR4F15, POLH, ENTHD1, B4GALNT3, ATAD5, RPGRIP1L, ZNF860, KIF22, VCAM1, KIF11, PREP, AXL, SH3GLB1, CDC6, TYMS, NEMP2, PIMREG, TRIM68, RFFL, C18orf54, RSL1D1, HILPDA, SGCB, SSR3, HJURP, ERAP1, MCUB, TTLL4, SERPINA5, IRF1, CCL2, CMSS1, SNAPC1, CDC25A, GEMIN4, GINS2, PARP8, TPM4, OXR1, CNIH2, TMEM171, SMC4, MRE11, ARRDC4, H2AC15, SMC2, CHAF1B, HDAC7, HEG1, GFUS, RFWD3, B3GNT5, EHF, NCAPG, ERO1A, PSMC3IP, ODF2L, CEP41, ZNF544, IFI27L2, RPP40, ITGA6, CTSZ, FOXM1, ANO6, HIVEP3, LRRN3, FEZ1, GULP1, H2BC3, MCM10, CENPA, TMEM107, LMCD1, DIAPH3, KIF18A, DONSON, ORC1, GDNF, AURKA, MTBP, AKAP6, SUV39H1, CDCA8, FAP, NUP107, FANCB, RUVBL2, NUF2, LRPPRC, TMT1B, NCAPD3, RPS6KA5, PCOLCE2, NCAPH, SLC17A9, CDCA5, LYZ, UBE2D4, REEP4, GCFC2, PLK4, PDIA5, ESPL1, DDB2, GPCPD1, LMO7, IFT57, TBC1D10A, PFKFB4, KCND1, SPAG4, GLMN, HMGB2, MIS18A, GINS3, H2AC21, OSBPL10, TNC, ZNF738, MCM4, ECM1, ECE1, TGFA, NRM, RMI1, CCDC138, ITGA4, MIS18BP1, PROCR, FBXO5, PLOD1, RACGAP1, AGA, CXCL8, UBD, AURKB, TK1, AGK, CPD, UBE2S, ERI2, IPO5, MCM2, SPDL1, LDLRAP1, IFITM2, ADAM19, SMAD7, BRCA2, ULBP2, PEX11B, KIAA0040, H2BC14, GMPS, SMAD3, PLK1, CCNF, SAMD9L, GGH, LGALS9, ARHGDIB, TMEM214, CDC25C, KLRC2, EFEMP2, CEP135, CD302, BST1, RAD51AP1, TROAP, SMAGP, TNS2, GBP4, KIFC1, ECT2, PDLIM7, SMTN, LRRCC1, HROB, SMC3, ZFP30, SLC7A11, CKAP2L, STC1, SHCBP1, TMEM185A, VGLL3, SMC1A, OGFRL1, BORA, TFDP1, STIL, FHDC1, UCN2, CEP78, KIF23, MYBL2, NEK2, CERCAM, CENPU, DLD, HDDC2, ADAMTS3, NBN, URI1, CCNB1, DSCC1, STRA6, MTFR2, FAM111B, PXYLP1, GASK1B, EXO1, RAB27B, SLC25A5, BICC1, TIMELESS, MRPL28, EZH2, ARHGEF26, XPO6, CLSPN, PFDN1, GALE, MCM5, RAC2, FN1, BCKDHB, IL7R, MOV10, ESM1, ERAL1, MTFR1, SCP2, LDHB, SH3RF1, LAMB3, GRAMD2B, CDCA4, ACER3, NOL12, NEIL3, NEDD1, ZGRF1, MT1M, FKBP11, NLN, XPO4, RENBP, CENPI, SNRPA, SHOX2, PCBP4, EXOC6, WDR54, RRM1, NCAPD2, CDC7, MDM2, PCNA, DKKL1, FRMD6, ART3, DEPDC4, FAM111A, BMP2, CCNE2, HMGB3, PDIA4, CDCA2, DNA2, C12orf75, KPNA3, CDCA7, GRAMD1C, CDK1, KRTAP4-9, PRIM1, HHEX, CEP170, LAPTM5, TRAM2, TXNIP, CHN1, SGO2, ZWINT, DEK, SVIL

Column: 12253_2020_837_MOESM7_ESM.docx-0-Gene_symbol
Caption: of eight genes (ABHD4, HIST1H2BB, SCN8A, CMSS1, DCUN1D1, IKBIP, SMC3 and ZNF639). Supplementary Table **7**  (DOCX 17 kb)
Genes (35): MBD3L5, P4HA1, DDAH1, ZNF322, PFDN5, CEP19, SHLD2, CHMP1B, ARPC1A, FLOT1, ATP5MK, DNAI4, PTGS2, LSM14B, S100A6, MMP16, PFDN6, RPS27A, BBS12, MRPS10, KLHDC10, H2BC14, WASHC2C, CSPG4, MLF2, DMXL1, ST6GALNAC3, IGF1R, DEFB124, RPL24, EVI2A, OARD1, UCP2, CARF, MRPS22

Column: 12253_2020_Article_837.nxml--Gene
Caption: resistant spheroids. We observed that a small portion (10 genes) of all upregulated genes (71**2**)  Gene expression differences between sensitive and resistant spheroid formation of melanoma cellssymbolHIST1H2BBCENPFLOXL2BNIP3DCUN1D1CMSS1SMC3ZNF639IKBIPIFT57SCN8ARING1ABHD4
Genes (13): H2BC3, SCN8A, BNIP3, CENPF, SMC3, CMSS1, IKBIP, ABHD4, ZNF639, DCUN1D1, RING1, LOXL2, IFT57

Column: 12253_2020_837_MOESM8_ESM.docx-0-; 12253_2020_837_MOESM1_ESM.docx-0-Supplementary_Table_1_-_Primer_sequences_used_in_RT-qPCR_experiments
Caption: cell lines during spheroid formation, we compared the down- and upregulated genes of the WM9**8**  (DOCX 13 kb)
Genes (8): SCN8A, ABHD4, SMC3, CMSS1, IKBIP, ZNF639, DCUN1D1, H2BC3

Column: 12253_2020_837_MOESM5_ESM.docx-0-Gene_symbol
Caption: (DOCX 42 kb)
Genes (63): CD22, GINS1, DCUN1D3, XCL1, DEFB124, RING1, H2BC14, MOG, UCP2, LENG8, RASGRP3, PKP2, SLAMF8, SLC25A27, PRKAB2, LHFPL6, CALCOCO1, APBB3, AGAP9, GSTM4, NLGN4Y, TMEM255B, LRRFIP1, MANBAL, SRGN, CYB5R2, PIGF, DDAH1, ELOVL1, ACTG2, CCNL2, MRAP2, NOX4, ZNF257, ELP5, LCE2C, PCDHB2, STRADB, TBX18, NAP1L3, SLCO2B1, NDUFS3, WSB1, RPS9, ABHD4, ADHFE1, THY1, SCN8A, SPIN1, ATP6V0A1, VAMP7, MLF2, PLCB4, PSMB6, PDCD1LG2, POTEF, TSHZ2, TMEM47, HLA-F, MBD3L5, TGIF1, SPIN4, LCP1

Column: 12253_2020_837_MOESM5_ESM.docx-1-VTRNA1-1
Caption: (DOCX 42 kb)
Genes (187): IGF1R, TBCA, PFDN6, MIPEP, RPL10A, POLR1E, RIDA, RAP1B, HOXB7, RRP36, NHP2, MRPL1, CSPG4, LPCAT1, LTBP1, ATL3, NIP7, HNRNPF, LSM14B, SNRPE, PRELID3B, IFIT2, CHMP1B, IGFBP3, ROR1, TRMT10C, ADCK2, ACAA1, GLUD1, TMEM203, ARPC1A, ST6GALNAC3, RAB23, MDC1, ZNF605, PFDN5, YEATS2, IFT57, EVI2A, MMP16, RPL39, BCHE, GPD2, KGD4, MRPS23, IL1RAP, COX7B, ZNF322, MERTK, ZNF770, PCDHA5, TNS3, MOCOS, BNIP3, RRP15, SLIT3, NME7, H2BC3, NSUN3, HEATR1, PRSS23, PREX1, NPM1, ZNF654, BLVRA, AHNAK, WHR1, UTP14A, AEBP1, STAG1, RPS7, ZBTB38, ATR, ASCC1, C8orf48, GCLM, DPH5, WASHC2C, MRPL15, DNAH14, KRCC1, THAP5, BBS12, ABRAXAS1, RPS12, GFM1, MIX23, SHLD2, EVI2B, MRTO4, PIGN, RPL39L, DDIT4, SERTAD4, THNSL1, GPAM, HLTF, ALCAM, ATP5F1A, MRPL36, CARF, ZNF518A, POP5, CLSTN1, DCUN1D1, VEGFA, PPP3CB, PPA1, ARHGAP24, TASOR2, EIF2A, RNF130, DNAI4, RPS24, MRPS18A, YAE1, TXN, EHHADH, RPS27, RAC1, TUBD1, SMC3, MRPS33, ERMP1, IFT81, KDM4C, LOXL2, KLHDC10, CD82, FLOT1, RPS4Y1, OARD1, EVI5, CENPF, BGN, SKIL, MRPS22, RPS27A, H1-2, REEP3, TOR1AIP2, DNAAF2, RPL24, TMEM67, DNAJC11, IKBIP, RPL13, C18orf32, MRPS10, CTSL, GDF15, SFTA2, IARS2, BEND6, EIF3E, PUS7, DMXL1, SLC29A4, P4HA1, GIMAP2, LBH, S100A6, GRB10, THAP2, NDUFS4, PSMB7, SCG2, ZDHHC21, ADSS2, ATP5MK, C5, MRPL24, RPS6, PTGS2, DHRS7, PLPP6, FANCF, CHCHD1, EDF1, NIBAN1, IGSF3, HERC4, ZNF639, CEP19, CMSS1, KIAA1586, TMED9
